Gene lists read by software from the paper's tables and supplementary files (Rummagene). Names were converted to human gene symbols, whatever the organism studied; row order is not kept.

Genes (7): ITGB7 JTB KIF25 MAT2B RPA3 SNRPB TSPAN13
Column: pone.0123047.s003.xlsx-Table_S2_C5_CC_trt_5_-_trt_0-Unnamed_480

Genes (7): ITGB8 KCNA1 KIF2C MCM3 RPA4 SNRPB2 TSPAN15
Column: pone.0123047.s003.xlsx-Table_S2_C5_CC_trt_5_-_trt_0-Unnamed_481

Genes (7): ITPR1 KCNA2 KIF3B MCM7 RPF1 SNRPC TSPAN31
Column: pone.0123047.s003.xlsx-Table_S2_C5_CC_trt_5_-_trt_0-Unnamed_482

Genes (7): JAG2 KCNA3 KIF3C MED1 RPGRIP1L SNRPD1 TSPAN9
Column: pone.0123047.s003.xlsx-Table_S2_C5_CC_trt_5_-_trt_0-Unnamed_483

Genes (7): JTB KCNA4 KIF5A MED11 RPL11 SNRPD2 UBR5
Column: pone.0123047.s003.xlsx-Table_S2_C5_CC_trt_5_-_trt_0-Unnamed_484

Genes (7): KCNA1 KCNA5 KIF5B MED12 RPL13A SNRPD3 UGCG
Column: pone.0123047.s003.xlsx-Table_S2_C5_CC_trt_5_-_trt_0-Unnamed_485

Genes (7): KCNA2 KCNA6 KIF5C MED13 RPL15 SNRPF UGT2B17
Column: pone.0123047.s003.xlsx-Table_S2_C5_CC_trt_5_-_trt_0-Unnamed_486

Genes (7): KCNA3 KCNB2 KIFAP3 MED14 RPL27 SNRPG UGT2B7
Column: pone.0123047.s003.xlsx-Table_S2_C5_CC_trt_5_-_trt_0-Unnamed_487

Genes (7): KCNA4 KCNC1 KIFC3 MED16 RPL3 SNRPN UNC119
Column: pone.0123047.s003.xlsx-Table_S2_C5_CC_trt_5_-_trt_0-Unnamed_488

Genes (7): KCNA5 KCNC3 KLC1 MED17 RPL35 SNUPN UTRN
Column: pone.0123047.s003.xlsx-Table_S2_C5_CC_trt_5_-_trt_0-Unnamed_489

Genes (7): KCNA6 KCNC4 KLC2 MED18 RPL36 SNW1 VAMP8
Column: pone.0123047.s003.xlsx-Table_S2_C5_CC_trt_5_-_trt_0-Unnamed_490

Genes (7): KCNB2 KCND3 KPNA1 MED21 RPL3L SP100 VCP
Column: pone.0123047.s003.xlsx-Table_S2_C5_CC_trt_5_-_trt_0-Unnamed_491

Genes (7): KCNC1 KCNE1 KPNA3 MED22 RPL7A SP140 VLDLR
Column: pone.0123047.s003.xlsx-Table_S2_C5_CC_trt_5_-_trt_0-Unnamed_492

Genes (7): KCNC3 KCNE5 KPNB1 MED23 RPL9 SPTBN1 VSIG2
Column: pone.0123047.s003.xlsx-Table_S2_C5_CC_trt_5_-_trt_0-Unnamed_493

Genes (7): KCNC4 KCNE2 KRR1 MED26 RPP30 SPTBN4 WARS1
Column: pone.0123047.s003.xlsx-Table_S2_C5_CC_trt_5_-_trt_0-Unnamed_494

Genes (7): KCND3 KCNG2 KRTCAP2 MED30 RPP38 SREBF1 WFS1
Column: pone.0123047.s003.xlsx-Table_S2_C5_CC_trt_5_-_trt_0-Unnamed_495

Genes (7): CCN4 KCNE1 KCNH1 L3MBTL4 MED4 RPP40 SRP68
Column: pone.0123047.s003.xlsx-Table_S2_C5_CC_trt_5_-_trt_0-Unnamed_496

Genes (7): CCN5 KCNE5 KCNH2 LAMB1 MED6 RPS11 SRSF10
Column: pone.0123047.s003.xlsx-Table_S2_C5_CC_trt_5_-_trt_0-Unnamed_497

Genes (7): CCN6 KCNE2 KCNH4 LAMC1 MED7 RPS19 SRSF12
Column: pone.0123047.s003.xlsx-Table_S2_C5_CC_trt_5_-_trt_0-Unnamed_498

Genes (7): KCNG2 KCNJ1 LDB1 MED8 RPS19BP1 SRSF2 WNT5A
Column: pone.0123047.s003.xlsx-Table_S2_C5_CC_trt_5_-_trt_0-Unnamed_499

Genes (7): KCNH1 KCNJ10 LDLRAP1 MEFV RPS4X STAG3 XRCC6
Column: pone.0123047.s003.xlsx-Table_S2_C5_CC_trt_5_-_trt_0-Unnamed_500

Genes (7): KCNH2 KCNJ11 LIG4 MEN1 RPS7 SUB1 YARS1
Column: pone.0123047.s003.xlsx-Table_S2_C5_CC_trt_5_-_trt_0-Unnamed_501

Genes (7): KCNH4 KCNJ14 LMO4 MID1 RRBP1 SUDS3 ZACN
Column: pone.0123047.s003.xlsx-Table_S2_C5_CC_trt_5_-_trt_0-Unnamed_502

Genes (6): KCNJ1 KCNJ15 LSM4 MIS12 RRP1 SUMO1
Column: pone.0123047.s003.xlsx-Table_S2_C5_CC_trt_5_-_trt_0-Unnamed_503

Genes (5): KCNJ10 KCNJ2 LSM6 RRP9 SURF6
Column: pone.0123047.s003.xlsx-Table_S2_C5_CC_trt_5_-_trt_0-Unnamed_504

Genes (6): KCNJ11 KCNJ3 MAD2L1 MRPL42 SAC3D1 SUV39H1
Column: pone.0123047.s003.xlsx-Table_S2_C5_CC_trt_5_-_trt_0-Unnamed_505

Genes (6): KCNJ14 KCNJ4 MAGED1 MRPS11 SASS6 SUZ12
Column: pone.0123047.s003.xlsx-Table_S2_C5_CC_trt_5_-_trt_0-Unnamed_506

Genes (6): KCNJ15 KCNJ5 MAGEE1 MRPS15 SCEL SYCE1
Column: pone.0123047.s003.xlsx-Table_S2_C5_CC_trt_5_-_trt_0-Unnamed_507

Genes (6): KCNJ2 KCNJ6 MAGT1 MRPS16 SDAD1 SYCE2
Column: pone.0123047.s003.xlsx-Table_S2_C5_CC_trt_5_-_trt_0-Unnamed_508

Genes (5): KCNJ3 KCNJ8 MAP1A MRPS18A SYMPK
Column: pone.0123047.s003.xlsx-Table_S2_C5_CC_trt_5_-_trt_0-Unnamed_509

Genes (5): KCNJ4 KCNK1 MAP1B MRPS18C TAF1
Column: pone.0123047.s003.xlsx-Table_S2_C5_CC_trt_5_-_trt_0-Unnamed_510

Genes (5): KCNJ5 KCNK3 MAP2 MRPS21 TAF10
Column: pone.0123047.s003.xlsx-Table_S2_C5_CC_trt_5_-_trt_0-Unnamed_511

Genes (6): KCNJ6 KCNK5 MAP3K13 MRPS22 SERP1 TAF11
Column: pone.0123047.s003.xlsx-Table_S2_C5_CC_trt_5_-_trt_0-Unnamed_512

Genes (6): KCNJ8 KCNK6 MAP3K3 MRPS28 SHROOM1 TAF12
Column: pone.0123047.s003.xlsx-Table_S2_C5_CC_trt_5_-_trt_0-Unnamed_513

Genes (6): KCNK1 KCNMA1 MAP4 MRPS35 SHROOM2 TAF13
Column: pone.0123047.s003.xlsx-Table_S2_C5_CC_trt_5_-_trt_0-Unnamed_514

Genes (6): KCNK3 KCNMB2 KGD4 MAP7 SHROOM3 TAF2
Column: pone.0123047.s003.xlsx-Table_S2_C5_CC_trt_5_-_trt_0-Unnamed_515

Genes (6): KCNK5 KCNMB3 MAPT MSH2 SHROOM4 TAF4
Column: pone.0123047.s003.xlsx-Table_S2_C5_CC_trt_5_-_trt_0-Unnamed_516

Genes (6): KCNK6 KCNMB4 MARK4 MSH3 SIRT2 TAF5
Column: pone.0123047.s003.xlsx-Table_S2_C5_CC_trt_5_-_trt_0-Unnamed_517

Genes (6): KCNMA1 KCNN1 MAT2B MSH6 SLC29A2 TAF6
Column: pone.0123047.s003.xlsx-Table_S2_C5_CC_trt_5_-_trt_0-Unnamed_518

Genes (6): KCNMB2 KCNN3 MCM3 MYBBP1A SLC30A9 TAF6L
Column: pone.0123047.s003.xlsx-Table_S2_C5_CC_trt_5_-_trt_0-Unnamed_519

Genes (6): KCNMB3 KCNN4 MCM7 MYH6 SLC4A1 TAF7
Column: pone.0123047.s003.xlsx-Table_S2_C5_CC_trt_5_-_trt_0-Unnamed_520

Genes (6): KCNMB4 KCNQ1 MED1 MYH7 NHERF1 TAF8
Column: pone.0123047.s003.xlsx-Table_S2_C5_CC_trt_5_-_trt_0-Unnamed_521

Genes (6): KCNN1 KCNQ2 MED11 MYH9 SMARCA5 TAF9
Column: pone.0123047.s003.xlsx-Table_S2_C5_CC_trt_5_-_trt_0-Unnamed_522

Genes (6): KCNN3 KCNQ3 MED12 MYL3 SMARCE1 TBP
Column: pone.0123047.s003.xlsx-Table_S2_C5_CC_trt_5_-_trt_0-Unnamed_523

Genes (6): KCNN4 KCNQ5 MED13 MYL4 SMC1A TCOF1
Column: pone.0123047.s003.xlsx-Table_S2_C5_CC_trt_5_-_trt_0-Unnamed_524

Genes (6): KCNQ1 KCNS1 MED14 MYL5 SMC2 TDG
Column: pone.0123047.s003.xlsx-Table_S2_C5_CC_trt_5_-_trt_0-Unnamed_525

Genes (6): KCNQ2 KDR MED16 MYL6 SMC3 TEP1
Column: pone.0123047.s003.xlsx-Table_S2_C5_CC_trt_5_-_trt_0-Unnamed_526

Genes (6): KCNQ3 KEL MED17 MYL6B SMC4 TERF2IP
Column: pone.0123047.s003.xlsx-Table_S2_C5_CC_trt_5_-_trt_0-Unnamed_527

Genes (6): KCNQ5 KIR2DL1 MED18 MYL9 SMTN TERT
Column: pone.0123047.s003.xlsx-Table_S2_C5_CC_trt_5_-_trt_0-Unnamed_528

Genes (6): KCNS1 KIR2DL3 MED21 MYL11 SMUG1 TFIP11
Column: pone.0123047.s003.xlsx-Table_S2_C5_CC_trt_5_-_trt_0-Unnamed_529

Genes (6): KDR KIR2DL4 MED22 MYO18B SORBS1 THAP2
Column: pone.0123047.s003.xlsx-Table_S2_C5_CC_trt_5_-_trt_0-Unnamed_530

Genes (6): KEL KIR2DS3 MED23 MYO1A SORBS2 THRAP3
Column: pone.0123047.s003.xlsx-Table_S2_C5_CC_trt_5_-_trt_0-Unnamed_531

Genes (6): KIR2DL1 KIR2DS4 MED26 MYO1C SPRR1A TIMELESS
Column: pone.0123047.s003.xlsx-Table_S2_C5_CC_trt_5_-_trt_0-Unnamed_532

Genes (6): KIR2DL3 KIR3DL2 MED30 MYO3A SPRR1B TIMM50
Column: pone.0123047.s003.xlsx-Table_S2_C5_CC_trt_5_-_trt_0-Unnamed_533

Genes (6): KIR2DL4 KL MED4 MYO6 SPRR3 TIPIN
Column: pone.0123047.s003.xlsx-Table_S2_C5_CC_trt_5_-_trt_0-Unnamed_534

Genes (6): KIR2DS3 KLRC1 MED6 MYO9B NDC1 SPTA1
Column: pone.0123047.s003.xlsx-Table_S2_C5_CC_trt_5_-_trt_0-Unnamed_535

Genes (6): KIR2DS4 KLRC2 MED7 MYOM1 SPTAN1 TMPO
Column: pone.0123047.s003.xlsx-Table_S2_C5_CC_trt_5_-_trt_0-Unnamed_536

Genes (6): KIR3DL2 KLRF1 MED8 NAA15 SPTB TOP1
Column: pone.0123047.s003.xlsx-Table_S2_C5_CC_trt_5_-_trt_0-Unnamed_537

Genes (6): KL KLRK1 MEFV NAA16 SPTBN1 TOP2A
Column: pone.0123047.s003.xlsx-Table_S2_C5_CC_trt_5_-_trt_0-Unnamed_538

Genes (6): KLRC1 KTN1 MEN1 NACA SPTBN2 TOP2B
Column: pone.0123047.s003.xlsx-Table_S2_C5_CC_trt_5_-_trt_0-Unnamed_539

Genes (6): KLRC2 L3MBTL4 MID1 NAP1L1 SPTBN4 TOPBP1
Column: pone.0123047.s003.xlsx-Table_S2_C5_CC_trt_5_-_trt_0-Unnamed_540

Genes (6): KLRF1 LAMP1 MIS12 NAP1L2 SRCIN1 TOPORS
Column: pone.0123047.s003.xlsx-Table_S2_C5_CC_trt_5_-_trt_0-Unnamed_541

Genes (6): KLRK1 LANCL1 MKRN3 NAP1L3 SRP68 TP53
Column: pone.0123047.s003.xlsx-Table_S2_C5_CC_trt_5_-_trt_0-Unnamed_542

Genes (5): KTN1 LAPTM5 NAP1L4 STAG3 TP53BP1
Column: pone.0123047.s003.xlsx-Table_S2_C5_CC_trt_5_-_trt_0-Unnamed_543

Genes (6): L3MBTL4 LCT MRPL10 NAT9 STAU1 TPR
Column: pone.0123047.s003.xlsx-Table_S2_C5_CC_trt_5_-_trt_0-Unnamed_544

Genes (6): LAMP1 LDLR MRPL12 NBN STK38L TRIM27
Column: pone.0123047.s003.xlsx-Table_S2_C5_CC_trt_5_-_trt_0-Unnamed_545

Genes (6): LANCL1 LETM1 MRPL23 NCF4 STOM TRRAP
Column: pone.0123047.s003.xlsx-Table_S2_C5_CC_trt_5_-_trt_0-Unnamed_546

Genes (6): LAPTM5 LGR5 MRPL40 NCOA6 STOML2 TSPYL2
Column: pone.0123047.s003.xlsx-Table_S2_C5_CC_trt_5_-_trt_0-Unnamed_547

Genes (6): LCT LHCGR MRPL41 NCR1 SUGT1 TTF2
Column: pone.0123047.s003.xlsx-Table_S2_C5_CC_trt_5_-_trt_0-Unnamed_548

Genes (6): LDLR LIFR MRPL42 MT-ND1 SUMO3 TTN
Column: pone.0123047.s003.xlsx-Table_S2_C5_CC_trt_5_-_trt_0-Unnamed_549

Genes (6): LETM1 LILRB2 MRPL51 NDUFA1 SURF6 TUBG1
Column: pone.0123047.s003.xlsx-Table_S2_C5_CC_trt_5_-_trt_0-Unnamed_550

Genes (6): LGR5 LILRB3 MRPL52 NDUFA13 SUV39H1 TXNL4A
Column: pone.0123047.s003.xlsx-Table_S2_C5_CC_trt_5_-_trt_0-Unnamed_551

Genes (6): LHCGR LNPEP MRPL55 NDUFA2 SUV39H2 U2AF1
Column: pone.0123047.s003.xlsx-Table_S2_C5_CC_trt_5_-_trt_0-Unnamed_552

Genes (6): LIFR LPAR2 MRPS10 NDUFA6 SYCE1 U2AF2
Column: pone.0123047.s003.xlsx-Table_S2_C5_CC_trt_5_-_trt_0-Unnamed_553

Genes (6): LILRB2 LPAR3 MRPS11 NDUFA9 SYCE2 UBE2I
Column: pone.0123047.s003.xlsx-Table_S2_C5_CC_trt_5_-_trt_0-Unnamed_554

Genes (6): LILRB3 LPAR4 MRPS12 NDUFAB1 SYNPO UBTF
Column: pone.0123047.s003.xlsx-Table_S2_C5_CC_trt_5_-_trt_0-Unnamed_555

Genes (6): IRAG2 LNPEP MRPS15 NDUFB6 TAF5 UTP18
Column: pone.0123047.s003.xlsx-Table_S2_C5_CC_trt_5_-_trt_0-Unnamed_556

Genes (6): LPAR2 LRP1 MRPS16 NDUFS1 TBCC UTP20
Column: pone.0123047.s003.xlsx-Table_S2_C5_CC_trt_5_-_trt_0-Unnamed_557

Genes (6): LPAR3 LRP12 MRPS18A NDUFS2 TBCD UTP3
Column: pone.0123047.s003.xlsx-Table_S2_C5_CC_trt_5_-_trt_0-Unnamed_558

Genes (6): LPAR4 LRRC32 MRPS18C NDUFS3 TBCE VCX
Column: pone.0123047.s003.xlsx-Table_S2_C5_CC_trt_5_-_trt_0-Unnamed_559

Genes (6): IRAG2 LTB4R MRPS21 NDUFS4 TCHP VCX3A
Column: pone.0123047.s003.xlsx-Table_S2_C5_CC_trt_5_-_trt_0-Unnamed_560

Genes (6): LRP1 LTB4R2 MRPS22 NDUFS7 TCOF1 VCX3B
Column: pone.0123047.s003.xlsx-Table_S2_C5_CC_trt_5_-_trt_0-Unnamed_561

Genes (6): LRP12 LTK MRPS24 NDUFS8 TERF2 WDHD1
Column: pone.0123047.s003.xlsx-Table_S2_C5_CC_trt_5_-_trt_0-Unnamed_562

Genes (6): LRRC32 LY6E MRPS28 NDUFV1 TERF2IP WDR4
Column: pone.0123047.s003.xlsx-Table_S2_C5_CC_trt_5_-_trt_0-Unnamed_563

Genes (6): LTB4R LY75 MRPS35 NEFL TGM1 WRN
Column: pone.0123047.s003.xlsx-Table_S2_C5_CC_trt_5_-_trt_0-Unnamed_564

Genes (6): KGD4 LTB4R2 LYVE1 NFKB2 THAP2 WTAP
Column: pone.0123047.s003.xlsx-Table_S2_C5_CC_trt_5_-_trt_0-Unnamed_565

Genes (6): LTK M6PR MSH2 NFYA THAP6 XPO1
Column: pone.0123047.s003.xlsx-Table_S2_C5_CC_trt_5_-_trt_0-Unnamed_566

Genes (6): LY6E MAEA MSH3 NFYB TIMELESS XPO7
Column: pone.0123047.s003.xlsx-Table_S2_C5_CC_trt_5_-_trt_0-Unnamed_567

Genes (6): LY75 MAL MSH6 NFYC TINF2 XRCC4
Column: pone.0123047.s003.xlsx-Table_S2_C5_CC_trt_5_-_trt_0-Unnamed_568

Genes (6): LYPD3 MARCO MYBBP1A NKX2-5 TIPIN XRCC6
Column: pone.0123047.s003.xlsx-Table_S2_C5_CC_trt_5_-_trt_0-Unnamed_569

Genes (6): LYVE1 MAS1 MYH6 NOD2 TMPO XRN2
Column: pone.0123047.s003.xlsx-Table_S2_C5_CC_trt_5_-_trt_0-Unnamed_570

Genes (6): M6PR MC1R MYH7 NPAS2 TNKS YEATS4
Column: pone.0123047.s003.xlsx-Table_S2_C5_CC_trt_5_-_trt_0-Unnamed_571

Genes (6): MAEA MC2R MYH9 NPR3 TNNC1 ZBED1
Column: pone.0123047.s003.xlsx-Table_S2_C5_CC_trt_5_-_trt_0-Unnamed_572

Genes (6): MAL MC3R MYL3 NR6A1 TNNI3 ZBTB16
Column: pone.0123047.s003.xlsx-Table_S2_C5_CC_trt_5_-_trt_0-Unnamed_573

Genes (6): MARCO MC5R MYL4 NSL1 TNNT2 ZCRB1
Column: pone.0123047.s003.xlsx-Table_S2_C5_CC_trt_5_-_trt_0-Unnamed_574

Genes (6): MAS1 MCHR1 MYL5 NUFIP1 TNP1 ZMAT5
Column: pone.0123047.s003.xlsx-Table_S2_C5_CC_trt_5_-_trt_0-Unnamed_575

Genes (6): MC1R MEP1A MYL6 NUP107 TOP1 ZMIZ2
Column: pone.0123047.s003.xlsx-Table_S2_C5_CC_trt_5_-_trt_0-Unnamed_576

Genes (6): MC2R MEP1B MYL6B NUP133 TOP2A ZNF148
Column: pone.0123047.s003.xlsx-Table_S2_C5_CC_trt_5_-_trt_0-Unnamed_577

Genes (6): MC3R MERTK MYL9 NUP153 TOP2B ZBTB18
Column: pone.0123047.s003.xlsx-Table_S2_C5_CC_trt_5_-_trt_0-Unnamed_578

Genes (6): MC5R MET MYL11 NUP160 TP53 ZPR1
Column: pone.0123047.s003.xlsx-Table_S2_C5_CC_trt_5_-_trt_0-Unnamed_579

Genes (6): MCHR1 MELTF MYO18B NUP214 TPM1 ZNF274
Column: pone.0123047.s003.xlsx-Table_S2_C5_CC_trt_5_-_trt_0-Unnamed_580

Genes (6): MDGA1 MIP MYO1A NUP50 TPM2 ZNF281
Column: pone.0123047.s003.xlsx-Table_S2_C5_CC_trt_5_-_trt_0-Unnamed_581

Genes (6): MEP1A MLANA MYO1C NOAZFP NUP54 TPM3
Column: pone.0123047.s003.xlsx-Table_S2_C5_CC_trt_5_-_trt_0-Unnamed_582

Genes (6): MEP1B MLNR MYO3A NUP62 TPM4 ZNF346
Column: pone.0123047.s003.xlsx-Table_S2_C5_CC_trt_5_-_trt_0-Unnamed_583

Genes (6): MERTK MMD MYO6 NUP88 TPT1 ZNF350
Column: pone.0123047.s003.xlsx-Table_S2_C5_CC_trt_5_-_trt_0-Unnamed_584

Genes (6): MET MME MYO9B NUP98 TPX2 ZNF43
Column: pone.0123047.s003.xlsx-Table_S2_C5_CC_trt_5_-_trt_0-Unnamed_585

Genes (6): MELTF MMP14 MYOM1 NUTF2 TRPC4 ZNF506
Column: pone.0123047.s003.xlsx-Table_S2_C5_CC_trt_5_-_trt_0-Unnamed_586

Genes (6): MIP MMP15 NAA15 NXF3 TSC1 ZNF638
Column: pone.0123047.s003.xlsx-Table_S2_C5_CC_trt_5_-_trt_0-Unnamed_587

Genes (6): MLANA MMP16 NAA16 NXT1 TSPYL2 ZRSR2
Column: pone.0123047.s003.xlsx-Table_S2_C5_CC_trt_5_-_trt_0-Unnamed_588

Genes (5): MLNR MMP17 NACA OSMR TTK
Column: pone.0123047.s003.xlsx-Table_S2_C5_CC_trt_5_-_trt_0-Unnamed_589

Genes (5): MMD MMP24 NAP1L1 OSTC TTN
Column: pone.0123047.s003.xlsx-Table_S2_C5_CC_trt_5_-_trt_0-Unnamed_590

Genes (5): MME MPL NAP1L2 PAFAH1B1 TUBB
Column: pone.0123047.s003.xlsx-Table_S2_C5_CC_trt_5_-_trt_0-Unnamed_591

Genes (5): MMP14 MPP1 NAP1L3 PCGF6 TUBB4B
Column: pone.0123047.s003.xlsx-Table_S2_C5_CC_trt_5_-_trt_0-Unnamed_592

Genes (5): MMP16 MPP3 NAT9 PFKFB1 TUBD1
Column: pone.0123047.s003.xlsx-Table_S2_C5_CC_trt_5_-_trt_0-Unnamed_594

Genes (5): MMP17 MPZ NBN PFKL TUBE1
Column: pone.0123047.s003.xlsx-Table_S2_C5_CC_trt_5_-_trt_0-Unnamed_595

Genes (5): MMP24 MPZL1 NCF4 PFKM TUBG1
Column: pone.0123047.s003.xlsx-Table_S2_C5_CC_trt_5_-_trt_0-Unnamed_596

Genes (5): MPL MRC1 NCOA6 PGGT1B TUBGCP2
Column: pone.0123047.s003.xlsx-Table_S2_C5_CC_trt_5_-_trt_0-Unnamed_597

Genes (5): MPP1 MS4A1 NCR1 PHF12 TUBGCP3
Column: pone.0123047.s003.xlsx-Table_S2_C5_CC_trt_5_-_trt_0-Unnamed_598

Genes (5): MPP2 MS4A2 MT-ND1 PHF21A TUBGCP4
Column: pone.0123047.s003.xlsx-Table_S2_C5_CC_trt_5_-_trt_0-Unnamed_599

Genes (5): MPP3 MSR1 NDUFA1 PHKA2 TUBGCP5
Column: pone.0123047.s003.xlsx-Table_S2_C5_CC_trt_5_-_trt_0-Unnamed_600

Genes (5): MPZ MST1R NDUFA13 PIGA TUBGCP6
Column: pone.0123047.s003.xlsx-Table_S2_C5_CC_trt_5_-_trt_0-Unnamed_601

Genes (5): MPZL1 MTNR1A NDUFA2 PIGK TWF1
Column: pone.0123047.s003.xlsx-Table_S2_C5_CC_trt_5_-_trt_0-Unnamed_602

Genes (5): MRC1 MTNR1B NDUFA6 PIGS UBE2I
Column: pone.0123047.s003.xlsx-Table_S2_C5_CC_trt_5_-_trt_0-Unnamed_603

Genes (5): MS4A1 MUC1 NDUFA9 PIGT UBTF
Column: pone.0123047.s003.xlsx-Table_S2_C5_CC_trt_5_-_trt_0-Unnamed_604

Genes (5): MS4A2 MUC4 NDUFAB1 PIGU UPF1
Column: pone.0123047.s003.xlsx-Table_S2_C5_CC_trt_5_-_trt_0-Unnamed_605

Genes (5): MSR1 MUSK NDUFB6 PIGY UPP2
Column: pone.0123047.s003.xlsx-Table_S2_C5_CC_trt_5_-_trt_0-Unnamed_606

Genes (5): MST1R MYH9 NDUFS1 PIK3R1 USH1C
Column: pone.0123047.s003.xlsx-Table_S2_C5_CC_trt_5_-_trt_0-Unnamed_607

Genes (5): MTNR1A NCF4 NDUFS2 PITX2 USH1G
Column: pone.0123047.s003.xlsx-Table_S2_C5_CC_trt_5_-_trt_0-Unnamed_608

Genes (5): MTNR1B NCKAP1L NDUFS3 PMF1 UTP18
Column: pone.0123047.s003.xlsx-Table_S2_C5_CC_trt_5_-_trt_0-Unnamed_609

Genes (5): MUC1 NCR2 NDUFS4 POLA1 UTP20
Column: pone.0123047.s003.xlsx-Table_S2_C5_CC_trt_5_-_trt_0-Unnamed_610

Genes (5): MUC4 NCR3 NDUFS7 POLR1C UTP3
Column: pone.0123047.s003.xlsx-Table_S2_C5_CC_trt_5_-_trt_0-Unnamed_611

Genes (5): MUSK NCSTN NDUFS8 POLR2A UTRN
Column: pone.0123047.s003.xlsx-Table_S2_C5_CC_trt_5_-_trt_0-Unnamed_612

Genes (5): MYH9 NDUFV1 NEO1 POLR2B UXT
Column: pone.0123047.s003.xlsx-Table_S2_C5_CC_trt_5_-_trt_0-Unnamed_613

Genes (5): NCF4 NEFL NEU3 POLR2D VASP
Column: pone.0123047.s003.xlsx-Table_S2_C5_CC_trt_5_-_trt_0-Unnamed_614

Genes (5): NCKAP1L NFKB2 NGFR POLR2E VCX
Column: pone.0123047.s003.xlsx-Table_S2_C5_CC_trt_5_-_trt_0-Unnamed_615

Genes (5): NCR2 NFYA NINJ2 POLR2J VCX3A
Column: pone.0123047.s003.xlsx-Table_S2_C5_CC_trt_5_-_trt_0-Unnamed_616

Genes (5): NCR3 NFYB NKG7 POLR2L VCX3B
Column: pone.0123047.s003.xlsx-Table_S2_C5_CC_trt_5_-_trt_0-Unnamed_617

Genes (5): NCSTN NFYC NLGN1 POLR3C VILL
Column: pone.0123047.s003.xlsx-Table_S2_C5_CC_trt_5_-_trt_0-Unnamed_618

Genes (5): NEO1 NHP2 NMBR POLR3G VIM
Column: pone.0123047.s003.xlsx-Table_S2_C5_CC_trt_5_-_trt_0-Unnamed_619

Genes (5): NEU3 NKX2-5 NMUR1 POLR3H WAS
Column: pone.0123047.s003.xlsx-Table_S2_C5_CC_trt_5_-_trt_0-Unnamed_620

Genes (5): NGFR NOC4L NOTCH2 POLR3K WASF1
Column: pone.0123047.s003.xlsx-Table_S2_C5_CC_trt_5_-_trt_0-Unnamed_621

Genes (5): NINJ2 NOD2 NOTCH3 PPARGC1A WASF2
Column: pone.0123047.s003.xlsx-Table_S2_C5_CC_trt_5_-_trt_0-Unnamed_622

Genes (5): NKG7 NOL6 NOTCH4 PPARGC1B WASL
Column: pone.0123047.s003.xlsx-Table_S2_C5_CC_trt_5_-_trt_0-Unnamed_623

Genes (5): NLGN1 NOP10 NPC1 PPP1R9B WBP2NL
Column: pone.0123047.s003.xlsx-Table_S2_C5_CC_trt_5_-_trt_0-Unnamed_624

Genes (5): NMBR NPAS2 NPFFR2 PPP2CA WIPF1
Column: pone.0123047.s003.xlsx-Table_S2_C5_CC_trt_5_-_trt_0-Unnamed_625

Genes (5): NMUR1 NPHS1 NPR3 PPP2CB WRN
Column: pone.0123047.s003.xlsx-Table_S2_C5_CC_trt_5_-_trt_0-Unnamed_626

Genes (5): NOTCH2 NPHS2 NR0B1 PPP2R1A XRCC4
Column: pone.0123047.s003.xlsx-Table_S2_C5_CC_trt_5_-_trt_0-Unnamed_627

Genes (5): NOTCH3 NPY1R NR6A1 PPP2R2A XRN2
Column: pone.0123047.s003.xlsx-Table_S2_C5_CC_trt_5_-_trt_0-Unnamed_628

Genes (5): NOTCH4 NPY2R NSL1 PPP2R3A ZBED1
Column: pone.0123047.s003.xlsx-Table_S2_C5_CC_trt_5_-_trt_0-Unnamed_629

Genes (5): NPC1 NPY5R NUFIP1 PPP2R3B ZMIZ2
Column: pone.0123047.s003.xlsx-Table_S2_C5_CC_trt_5_-_trt_0-Unnamed_630

Genes (5): NPHS1 NRXN1 NUP107 PPP3CB ZPR1
Column: pone.0123047.s003.xlsx-Table_S2_C5_CC_trt_5_-_trt_0-Unnamed_632

Genes (5): NPHS2 NRXN3 NUP133 PRDX3 ZNF274
Column: pone.0123047.s003.xlsx-Table_S2_C5_CC_trt_5_-_trt_0-Unnamed_633

Genes (5): NOAZFP NPY1R NTRK1 NUP153 PRKACB
Column: pone.0123047.s003.xlsx-Table_S2_C5_CC_trt_5_-_trt_0-Unnamed_634

Genes (5): NPY2R NTRK2 NUP160 PRKCI ZNF346
Column: pone.0123047.s003.xlsx-Table_S2_C5_CC_trt_5_-_trt_0-Unnamed_635

Genes (5): NPY5R NTRK3 NUP214 PSEN1 ZNF43
Column: pone.0123047.s003.xlsx-Table_S2_C5_CC_trt_5_-_trt_0-Unnamed_636

Genes (5): NRXN1 NTSR2 NUP54 PSMC2 ZW10
Column: pone.0123047.s003.xlsx-Table_S2_C5_CC_trt_5_-_trt_0-Unnamed_638

Genes (5): NRXN3 NUMB NUP62 PSMC3 ZWILCH
Column: pone.0123047.s003.xlsx-Table_S2_C5_CC_trt_5_-_trt_0-Unnamed_639

Genes (5): NTNG1 NUP88 OLR1 PSMC4 ZWINT
Column: pone.0123047.s003.xlsx-Table_S2_C5_CC_trt_5_-_trt_0-Unnamed_640

Paper: PMC4386824 (part 41 of 41)
